Paper: PMC10958616
Source: Rummagene, which extracts columns of genes from supplementary tables. Genes are given as human symbols even where the study used another organism, and not in the table's order.

Column: mmc1.pdf-49-Unnamed_1
Genes (5): GOLGA1, LAMP2, PDIA2, PGD, VDAC1
